Paper: PMC6794435
Source: Rummagene, which extracts columns of genes from supplementary tables. Genes are given as human symbols even where the study used another organism, and not in the table's order.

Column: fcell-07-00227.nxml--Gene_Symbol
Caption: experiments in triplicates was calculated and displayed. All the primer sequences are reported in **Table 2**  Sequence of the primers used in Real Time PCRGAPDHRPLPOVEGFFGFPDGFGCLCGSTA1GSTA2GSTM1GPx1CATGRNF-κB
Genes (7): CAT, GAPDH, GCLC, GSTA1, GSTA2, GSTM1, VEGFA
